Paper: PMC3080447
Source: Rummagene, which extracts columns of genes from supplementary tables. Genes are given as human symbols even where the study used another organism, and not in the table's order.

Column: v1.xml-Table_2-Blood_group_system
Genes (7): RHCE, ACKR1, RHAG, FUT1, RHD, ABO, KEL
